Paper: PMC12789086
Gene lists read by software from the paper's tables and supplementary files (Rummagene). Names were converted to human gene symbols, whatever the organism studied; row order is not kept.

Column: 41420_2025_2849_MOESM8_ESM.xlsx-Proteins-Unnamed_1
Genes (1744): HSP90AA1, ZFP36L1, TAF4, RAP1B, CPSF6, HACD3, PFKP, SACK1H, RPL13, SFSWAP, SVIL, KLK7, ATAD3B, ABHD12, STRAP, CPSF3, SNRPB, QSOX1, SPTAN1, SRRM1, STOM, NDUFS2, MYL6, SF3B3, POLR2H, PNMA2, NDUFB4, PRKACA, USP10, UNK, SAFB, PKP3, FIBP, RBMS2, HMGB3, SRSF11, STAU2, RBM8A, RBM28, CIRBP, ZC3H4, HDAC2, SERPINA1, TCP1, NTPCR, RPL30, DDX5, RPS25, EBP, RPS7, FABP5, ZNFX1, LUC7L3, PSMC4, VN1R5, COPB2, RBPMS, GFPT1, TARS2, MTREX, HNRNPR, API5, HMGA1, PRKRA, CRNKL1, MAP7, SMARCAL1, ATAD2B, SPTLC2, MFF, MED13L, ATP5MF, TMPO, PHGDH, IFT140, PIP4K2C, PAWR, FLNB, HSP90AB1, SYBU, MED21, COPB1, MDH2, LSM2, PCM1, CCDC137, SEC31A, RPS8, SNRNP200, PDIA3, YWHAB, EIF4B, RSL24D1, SKP1, SACK1D, LASP1, NME4, SLC27A2, NDUFA11, EEF1G, SMC4, DOCK4, STON2, AP2A2, SARS2, RPL37, AP3M1, APOC3, TMED2, IQGAP3, IRF2BP2, ARFIP2, RSL1D1, DCD, NDUFS1, PDZD8, AP3D1, EZR, SLC25A15, CSTA, SLIRP, KLK11, TMED9, HNRNPUL2, ALDH3A1, MOV10, CALR, MBNL1, PUM1, TWF2, HSPA9, POP1, HNRNPF, RPL31, BAIAP2L1, C1QBP, MRGBP, CALML5, EIF3H, MED9, PTBP3, HMGB1, ACSL4, PSMB5, DDX28, SHH, FAM120A, HNRNPUL1, BRMS1L, CASP14, PTBP1, COX7B, ZC3H7A, RPL15, TMEM41B, DLG5, JUP, SF3B1, SSBP1, PPIB, RPS4X, MRPL41, FUBP3, TUBA1B, CTSB, SLC25A24, LDHB, RBM12B, PARP1, VDAC3, MKI67, RPS14, NFX1, PARP12, RBMS1, CAMK2B, PAK4, SF3A2, MED14, SRSF5, TAF1, WDR11, CDC73, EXOC4, STAG1, ARF3, TMED4, TAF8, MBOAT7, RDH14, KRT80, SEC13, ARHGEF40, RNF111, RIOX1, VPS29, POF1B, MLF2, HNRNPU, SERPIND1, HMOX1, RBM47, FOXK1, GALNT10, LSM6, DNAJC2, PCBP2, CSTF3, SDHA, WDR19, TGFBI, RSBN1, FYTTD1, PSMC2, EEFSEC, CCT3, RABL6, GPATCH4, SART1, MANBAL, C2CD5, NDUFS3, STOML2, RPL24, LARS1, TRA2B, TTC27, CNOT1, GIGYF2, KRT20, GSN, TIAL1, CISD1, KRT83, SLC25A19, MMAB, MRPL43, MCM7, ERAL1, KIF1C, TMEM205, DUSP23, LRRFIP2, EIF2S1, LUZP1, TOP1, AKR1C2, NDUFA12, HELZ2, CDSN, PYCR3, TUBB, RPL4, NUCLEOLIN, RECQL5, MRPS7, DYNLL2, NDUFA9, MRPS28, RPL6, KIFC3, TRMT6, PUS7, CDC5L, ILF3, THOC1, RTCB, ALYREF, SFPQ, PSMA5, APOBEC3D, WASHC2A, GANAB, IARS2, DOCK6, KLC2, INTS1, VRK2, DDX41, CTNND1, PRDX4, EEF1E1, WDR82, MTIF2, TPI1, IDH2, IMPA2, CALM1, MED20, NME1, RPL22L1, SLURP2, ISOC1, HBD, CHD1, ATP5MG, RECQL, TARBP2, XRN1, GORASP1, HDAC1, CAVIN1, ELAVL1, POP4, UPF1, GTF3C3, DDX6, FKBP11, PFDN6, PPP1CA, CHERP, NDUFA10, PRPF3, RHEB, CS, TRIM27, C17orf75, ERLIN1, YTHDF3, DBR1, TOP2A, RPL11, BLMH, HSD17B11, TRIM23, ATXN2L, SMARCE1, NPM1, ACSL3, RAB13, DDX23, BCLAF1, BRD4, ARID1B, NCBP1, CBX8, SPECC1L, GRPEL1, CLTB, LPGAT1, CSTF2T, MCTS1, CDK1, HSPA8, DHX37, HADHA, MARK2, KIFAP3, SYPL1, S100PBP, STK39, VIM, PKM, DIAPH2, RAD21, LAMA5, CCNC, HSPA14, PCED1B, TKT, PFKFB3, RBM39, SPOP, COL5A2, RPL27A, HSPB1, KHSRP, TMA16, SRRT, CNP, ALDH3A2, SNRPD2, IMPDH2, CTTN, LIMCH1, PIH1D1, SF3B6, EPRS1, MYH9, LTF, MON2, RPL35, SULT2B1, DAP3, PXN, MED4, RPL17, METAP2, HNRNPC, ELMO2, POLDIP3, ZNF609, MEPCE, HSPA5, ZDHHC17, XRCC6, PRKDC, ARG1, PCNA, KRT2, GID8, DNAJB12, RBM10, ATP5PD, TRIM56, TBC1D15, CNOT9, AURKAIP1, HSPA2, TMEM214, SUGP2, SPCS3, NOP58, TBL2, KARS1, EPS15, PRPF39, NUDT21, SEC62, EIF3E, CASC3, NHERF2, RPL38, ERMP1, RPS11, ERGIC2, GPHN, CEP290, SMAD9, AGR2, KPRP, SEC16B, LYZ, SIN3A, RPA2, HADHB, RPL8, XAB2, AFF4, IKBIP, MTPAP, RPS13, SRPRB, AKR1B10, LMNA, TRPM4, RANBP2, PGAM5, SNRPE, MRPL13, RPS24, FECH, EMD, GCN1, GFPT2, ZNF281, KRT16, CPSF1, SCYL1, SMC3, CDC16, ARPC2, H1-10, RAVER1, E4F1, PABPC4, SMCHD1, ABCE1, FAF2, H4C1, EIF3I, DYNC1H1, MAP3K20, RCC1L, KRT1, TAF5, AFG2A, GNL3, RHOT2, NUFIP2, SERPINC1, ARMC8, RPS27A, NOD1, SERPINH1, PDAP1, U2SURP, PHF6, ASPH, COX6C, WTAP, KRT79, MPRIP, SERPINE1, AIMP1, SNRPF, LETM1, SLC25A10, KRT8, FUBP1, PRKCI, EXOSC7, EML4, DAPK3, NUP50, CPT1A, GABRB3, PKP4, MFAP1, VPS4B, SCAF11, ALDOA, TPM1, PPP1CB, SERPINB4, MLLT1, MPLKIP, PLXNB3, SMARCB1, LGALS3BP, PHLDA1, PLK1, ZNF277, TAF6, KIF21A, TMEM126A, FLG, AGO3, MRPL14, NRK, KLHL4, AKR1C1, ASH2L, RNF213, KIFC1, DHX9, ALMS1, RNPS1, SMNDC1, SARS1, SEC61B, NT5C2, CSNK2B, CWF19L1, ACTL6A, SNX9, KRT18, MED1, CYCS, DECR2, U2AF1, OPTN, DHX15, CCDC102A, ARCN1, RPL23, WASHC3, CAD, DSTN, ANKHD1, TCOF1, SCO2, SRP9, SLC39A9, MTHFD1L, MED30, CLN6, PLEKHA6, NOP56, MYL6B, CEP97, LRRC59, ALDH1A1, AP2S1, SRPK2, LSM4, FLOT1, EIF3G, CCT8, EIF3J, ERGIC1, SRSF7, AKAP8, CFAP221, PA2G4, SLC12A2, RPL10, RNH1, SYF2, MORC4, SAMM50, FTSJ3, RPL18A, KRT10, CDPF1, SLC22A3, TBPL2, ZNF233, AIFM1, YBX3, GBA1, YPEL5, UGDH, TAF7, ZBTB24, PDIA6, NMT1, HS2ST1, RPSA2, USP8, CSNK1G1, MRPL12, CALU, PABPN1, PSMD12, LBR, TNFAIP1, LRTM3, SNRPA, CEMIP, TAF15, DHRS7B, PPP2R2A, ABCF2, CDK19, RPS15, SSR1, FADS2, SNW1, SLC25A12, RCN1, CWC25, EPS15L1, MSN, PARD3, HSPBP1, NDUFS5, RECQL4, CYFIP1, RCL1, ATL3, KRT19, F2, TMSB10, S100A6, LYAR, C11orf98, MYO1B, SF3A3, TMOD3, TPR, NDUFA8, PPP2CB, SETSIP, LARP7, IGL, SND1, YTHDF1, ARPC3, NUDC, KDELR1, NKAP, OXA1L, EFHD2, SCD5, SNRPB2, GIN1, VPS13C, SFN, AAK1, KRT3, MORF4L2, GPI, DDX20, EIF3K, SUDS3, ADD3, MED27, CAPZB, PFN1, MAGED2, WDR5, CC2D1A, MCRIP1, MRPL10, TIMM21, NDUFA7, PRPF8, REPS1, DPM1, FASN, TNS3, WDR12, TAF9, PON1, CAV1, NOP2, ATP5F1B, SMARCD2, KPNA2, ZC3H13, KRT9, KIF5B, HNRNPH1, CLCN7, RPS6, PRPF31, UACA, GNL2, RBM45, ACADM, RPL36, CDC42BPB, RPP38, RIF1, HNRNPM, HIP1, RPL28, DMBT1, SLC25A13, FBL, TUBB3, RFC4, TRIM3, ARMCX3, ILK, TMEM33, CDK13, RBBP4, SLTM, SQOR, KRT78, TXLNA, MRTFB, CDK5RAP2, CHD2, EIF5A, NCOA3, HTATIP2, PRKD2, DPF2, SEC61A1, ARPC1B, PNN, CFAP20, CAP2, EWSR1, RPA3, SCAF8, GMDS, SEPTIN11, ATP5PB, S100A11, KIF23, PLEC, CSTB, RPS2, ATXN10, MED8, TMED7, CYTH1, CALML3, RBM4, PRPF40A, CEP55, SPATS2L, PPHLN1, HNRNPDL, YLPM1, RPL35A, MAPRE1, SSR4, TRIP4, NCOA5, SRSF9, MAP1B, ARID4B, PACS1, AP3B1, LARP4B, SLC25A1, RPL13A, CKMT1A, DHX34, EIF4H, UQCRQ, PAXIP1, HNRNPLL, BRAP, KRT6B, EEF2, IQGAP1, UBR4, SECISBP2, PLEKHA7, PIP, ZC3H18, RAB8A, ATP5MJ, TXLNG, RPS27, MTCL1, CBLL1, AP2A1, DDX47, HKDC1, PRSS3, SLC25A5, ZNF706, THBS1, DDX1, FN1, PDHX, POLR2K, RPS17, HNRNPA3, MED28, GAPDH, MTDH, PRSS23, NCOA6, TGM3, PABPC1, DOCK7, RHOG, QARS1, MTOR, RPL36A, ZMAT2, EFTUD2, TIMMDC1, RAB1A, ZC3H7B, MED23, ACTR3, PRR12, DENND1A, TGM2, SNRPA1, PDHB, MED12, MED15, COPG1, MRPS27, MCM5, PM20D2, HLTF, S100A7, PCMT1, ILF2, PLEKHA5, DRAP1, ALDH1B1, SEC16A, FMR1, MYH14, PGRMC1, DRG1, PREB, MYO18A, CSRP1, TUBG1, HSD17B12, MEMO1, USP9X, RPS10, CDK12, YWHAG, ETF1, ALKBH5, AFG3L2, COPA, PSMA3, KDM6B, CHD3, DDOST, P4HB, ZC3H15, HCFC1, MAT2A, LRCH3, AZGP1, FASTK, BAG2, BICC1, BTBD9, DDX27, S100A4, TF, AKAP9, RALBP1, PPP6R2, RPN1, RPL27, CCDC120, SEC22A, LTBP1, AGK, DDX3X, KIF2A, EEF1A1, MADD, PPIG, CSNK2A1, FKBP15, PARP4, CHMP4B, RFC1, SLC25A32, KMT2D, G6PD, STT3B, TWF1, THOC5, IDH1, SLC3A2, TBC1D2B, INIP, S100A10, EIF2B1, NCOR2, RRP12, DDX21, MED29, PYCR1, LRRC47, YWHAE, RPS3, NQO1, VRK3, RBP3, MAP4, NHP2, MED16, NDUFA13, AKAP8L, NAP1L4, ACTN4, REEP4, CSRP2, YWHAQ, SRSF6, EIF2S2, CLPB, PRPF19, NBR1, CPEB2, INF2, FXR2, AUP1, TFB2M, H1-3, HNRNPA2B1, PSMA6, TBK1, MED18, PAGR1, RPL12, LSM12, KRT38, PRDX3, NUMBL, MISP, SRRM2, ABCC1, FBXO11, RAB11FIP1, ZNRD2, FUT8, MYCBP, RPP30, UBL4A, SLC16A1, RAB5C, RBM14, CCNT1, WDR26, GPRC5C, BMP2K, COL5A1, NDUFA6, GAR1, DNAJB4, HNRNPD, CRIP1, SCAF4, RPL7, THOC6, HSPA1A, TRRAP, CHTOP, THRAP3, POLR2L, RPS19, KCTD13, FLOT2, RPL34, NUMA1, THAP12, CEP131, ACTR2, KANK2, GMPPA, DDX50, KRT6A, HELLS, ARGLU1, ZC3HAV1, CMAS, CLTC, NOB1, RPL21, ZNF574, EHD2, P4HA2, DDX17, KLHL41, EIF4A1, UTP6, EEF1B2, DIDO1, ARPC5L, FAM168A, RFC2, TGM1, LCN1, PRRC2B, G3BP1, MRM3, AP2B1, NKRF, MYH10, RBM25, WNK1, STX17, UFD1, EBNA1BP2, TECR, KPNA3, AKAP13, MTUS1, FLII, BACC1, GOLIM4, HNRNPL, MED6, EIF4G2, RER1, TXN, DDX18, SEPTIN9, UTP18, RPS5, POLR2A, S100A8, STRA6, NPTN, TRIM21, EIF2B4, XRCC5, LMNB1, CENPV, SOAT1, PICALM, KPNA5, HNRNPK, ZNF326, SNRPC, PSMB1, U2AF2, MRPS17, DNAJA3, BUB3, QKI, INPP4A, MRPL28, NEFM, DHX30, RFC5, COIL, SAP30, CYTH2, DHX36, SLC25A4, RACGAP1, COL1A1, TRIOBP, DDB1, PPIL1, CPEB4, ZNF207, CLPX, AKAP17A, PHF23, TRIL, CISD3, MRM1, FAM168B, NEURL4, EXD2, ABCD3, SMC1A, RPL26, PHF5A, UBTF, TUBB4B, MRPS9, NDUFC2, MSTO1, IFT122, RACK1, RAF1, CTSL, SPTLC1, TJP1, RAI14, ROCK2, MAGOH, EIF3L, DBNL, FARS2, FEN1, PSMD4, CSNK1A1, RPL18, TIMM23, GARS1, BPTF, PURA, HELZ, USP7, LGALS3, NAP1L1, LACTB, BRIX1, ATXN2, RUVBL1, KRR1, PDLIM5, HRNR, RPLP2, UPF3B, SF3B2, SERBP1, CCDC61, HNRNPH2, GULP1, PRPF4, KIAA0753, AGO1, COX20, HRG, PSMA7, ASDURF, SHKBP1, FN3K, RPL37A, ZNF318, SINHCAF, TAF2, TFE3, EIF4G1, PYCR2, SERPINB5, RPS27L, UQCR10, VAPA, SNRPD1, SERPINB3, CNN3, CEP89, CEP68, IGF2BP2, AHCY, DNAJC11, TFG, KNOP1, COA3, NPEPPS, ATP5F1A, CCNK, HNRNPA1, GSDMA, KMT2C, EPS8L1, XTBD1, ESF1, GEMIN4, TAGLN2, HIP1R, BANF1, EIF3B, NDUFA2, TMEM106B, UPF2, FARSB, TASOR, FUS, RBMX, MED22, ZC3H11A, CCT6A, BAG3, PRDX2, HMGXB4, C8orf33, COASY, MTA1, SEPTIN2, HBE1, LRPPRC, DPY30, TOMM22, RBM6, RBM7, NAMPT, ATAD2, CCDC124, PPIA, MAP4K5, CAPRIN1, CCDC9, TMEM97, PQBP1, LLGL1, FARSA, PRKAR2A, YTHDC2, MYO10, GCC2, C18orf63, MRPL16, PTGR1, YBX1, C3, G3BP2, KRT14, ABR, FXR1, PATL1, GEMIN5, LGALS7, PIBF1, HSD17B4, NAT10, HEXIM2, MTARC2, PRRC2C, PSMA4, VDAC1, SLC39A7, MATR3, DHX8, DMAP1, TMPRSS13, TCF20, TMED3, SNRPD3, LTV1, ALDH3B1, TRIM9, PDZD11, UQCRC2, SERPINB12, MED11, PSPC1, SLC25A11, CCT2, TRIM28, PRNP, HNRNPA0, COPE, NARS1, SH2D4A, PFDN2, LGALS8, ZSCAN25, LIMS1, YWHAZ, AIFM2, AP1G1, RAB10, SF1, MTCH2, MED24, NONO, EEF1D, TFAM, RCN2, DHRS7, IMMT, ECH1, IGF2BP1, EIF4ENIF1, NPNT, YME1L1, ZNF66, DLAT, MAGT1, RBBP5, BRMS1, LCLAT1, CNOT2, ENO1, RTRAF, SLC7A11, KHDRBS1, ACIN1, MRPL47, EIF4A3, GLUL, TMCO1, COL18A1, CISD2, CAPZA2, GALNT2, MRPL54, ARHGEF2, TIMM13, RFC3, RPL5, EPN1, PFN2, GNB1, XPO1, CALD1, RBFOX2, ZC2HC1A, LIPE, AIMP2, EIF4E, SFXN3, SMARCD1, RUVBL2, EXOSC2, KDM3B, HSPD1, MRTFA, LSM14A, WARS1, KCTD10, CYP24A1, SMARCC1, ACTB, FBXO22, ERCC3, ADAR, EIF2AK2, ATP2A2, TNRC6A, COX15, PRORP, RBM38, RNF214, TBL1XR1, COPG2, RPS3A, CAT, RPLP0, RAMAC, IFT43, H3C1, POLR2C, MAP7D1, RPL10A, SNRNP40, BEND7, CYC1, CSTF1, RALY, TSLIG3A, RPL9, CSDE1, DIMT1, PRRC2A, RPN2, HERC2, ACOT9, OFD1, ELOB, S100A16, VIRMA, ABCF1, PLRG1, SAE1, ARID1A, ING2, EDC4, EGLN1, RBM27, MRPL57, DNAJA2, EXOSC9, RHOC, ATP5F1E, RPL19, GTF2I, UBL5, RPL14, BOP1, PRDX6, RNMT, STX8, TSLIG3B, TBC1D1, FAM120C, METTL13, KTN1, FLG2, RPS28, NTS, MYO1E, SCCPDH, LSM3, TDRD3, CORO1C, RPS26, RAN, BET1, DNAJB1, HSP90B1, AP2M1, PSMD2, EIF6, ATP5ME, SRSF1, TARDBP, MRPS23, KRT77, MRPS26, RAB34, TRAM1, LILRB4, SRP54, AHNAK2, DSC1, HBA1, TPM2, PARK7, RPS9, LMAN1, MYO15B, KRT7, LAMB1, MSI2, GAK, MRPL22, H2AZ1, MUCL1, SAFB2, TCERG1, MKRN2, EIF4G3, CHCHD3, TAF12, NUP214, RAC1, MCM3, HTRA1, DNAJA1, CDC40, KDM6A, SGPL1, NOP16, STAMBPL1, NPLOC4, CTNNA1, HNRNPAB, DDX24, ZFR, BAG4, SMU1, ALDH18A1, EIF2B5, RBM17, NDUFS6, IK, PKP2, MICU1, SERPINB1, ELOC, PPP1R10, AP3S1, MT-CO3, DNAJC13, EIF3C, MRPL11, TUBA4A, HNRNPH3, MDH1, RRBP1, PSMD8, ACP1, RSBN1L, MED17, DNAAF10, LARP4, LGALS1, SERPINA12, METTL14, NSUN5, SLC25A3, SLK, DNAJC1, RAB18, TOP3B, SYNM, NFAT5, MRPS34, B2M, KLHL5, TMED10, NUMB, AFTPH, S100A9, NSUN2, CAPZA1, ARHGEF11, DHX29, SEPTIN7, CDK9, SAP18, IGF2BP3, CFL1, SFXN1, MTMR11, SRSF3, ATAD3A, CYP2S1, ERLIN2, MSH2, UBAP2L, BCAP31, RBBP7, RPL7L1, CCDC80, SYNCRIP, MRPS2, DOCK5, GM2A, CCT7, RPS20, PHB2, CEP170, HDLBP, CNOT3, VGLL3, LARP1, PURB, PRMT8, MRE11, POLR2B, GET4, MAP2K3, CCDC9B, ARID2, SCGB1D2, COX7A2, CLINT1, PPP1R12A, AGO2, ERH, AHNAK, DDX10, CCAR1, TMA7, CTSD, TPM3, CAAP1, ZCCHC3, ATXN1L, DHX57, RPS23, SMC2, SNTB2, ASCC2, CUL3, EDC3, NUDT16L1, SHC1, EIF3D, HMMR, SLC25A22, EIF3M, MYBBP1A, ATP5PO, EXOC6, RBM3, ACTA2, MYOF, CKAP5, EIF3A, IARS1, RRS1, ALB, CCT4, KRT17, RPL32, DICER1, ZC3H14, DLST, NCBP2, UBAP2, SREK1IP1, POLRMT, AFDN, STAT1, MFN2, PUF60, PEG10, SMN1, CLTA, MRPL58, MYL12B, BTF3, TRMT1L, XRN2, DDX56, SLC2A1, FGF2, ACLY, THOC2, CCDC12, PES1, PIK3C2A, C4A, KRT15, EIF3F, ANXA1, GPATCH8, DARS1, THOC3, SLC25A6, RARS1, WASHC5, MRPS22, LDHA, SRSF10, RPS18, SF3A1, RPS29, RPL7A, YTHDF2, ZNF638, LSM8, NDUFA5, MVP, RCC2, CDC42, ODF2L, BRD8, MTCL2, BCAS2, RPS12, QPCTL, VDAC2, STAU1, PRDX1, H1-5, GTPBP4, GRWD1, SAP130, FLNA, TIMM50, NMNAT1, RPA1, RPL3, CSNK1E, RANBP10, GOLGA2, RBM15, BAG6, SON, TRIM25, ATP5F1C, SF3B5, DSG1, SBSN, WDR33, CPSF7, ANXA2, LSG1, RPS15A, RPL26L1, DDX54, EIF5B, CCAR2, AURKA, TRA2A, CKAP4, AQR, PCBP1, SMARCC2, SNX8, SRP14, H2BC1, PAIP1, SEMA3C, KRT4, DPYSL2, MT-CO2, RPS16, EIF2S3, TUFM, NEMF, FTH1, PECR, TSR1, CPSF2, SUPT16H, MRPL17, MIB1, GSTP1, THSD4, SNRNP70, KRT5, OTUD4, DYNLL1, DAB2IP, TPX2, MTCH1, H2AC4, ZCCHC8, DSP, RPL23A, HEXIM1, TM9SF3, ABCC2, PTCD3, MCM4, ATP5MC3, TNRC6B, CIC, PDCD6, ARL2, EIF2B2, PHB1, S100A14, ASCC3, PGK1, KIF2C, SNU13, PRPF6, ENAH
